Source: Rummagene, which extracts columns of genes from supplementary tables. Genes are given as human symbols even where the study used another organism, and not in the table's order.

Genes (69): PRRX1, TP53, ACVR2A, AGAP4, LAIR2, DCLRE1C, MXRA5, TBC1D8, COG7, IGSF3, DYNC2I1, RPTN, SH3TC1, ANO8, PLK2, LRP5, TTC17, LOXHD1, CCDC110, NLRP12, CDH4, NRXN1, CNTNAP3B, ELAPOR2, GOLGA2, GXYLT1, CRB1, AKAP9, DSCAM, PCSK9, FCGR2A, NRDE2, SLC2A4RG, MYL1, WWC3, AKT1, HYDIN, RHBDF1, PIGW, INSRR, LAMA1, INSR, ZNF71, EED, GRIK2, ZBTB32, SYT4, CFTR, OR4F17, PROS1, TOX2, TENM2, OR51A2, OVCH1, TANC2, FCHO1, MAP6, DGKB, SRRM4, RCOR2, ABL2, SETDB1, GNL3, RB1, PTPRD, BRWD3, LCN2, KDM6B, ZNF423
Column: 13578_2023_1004_MOESM1_ESM.docx-1-Gene
Caption: TTC**1**  Additional file 1: Table S1 Sequences of shRNA for TTC17 knockdown and primers targeting lentiCRISPR sgRNAs. Table S2 Mutation profiles of 69 differentially mutated genes common to the TCGA and WES subsets. Abbreviations: TCGA, The Cancer Genome Atlas; WES, whole exon sequencing; DEL, deletion; SNP, single nucleotide polymorphism; INS, insertion. Table S3 Luminal and basal/TNBC cell lines and their TTC17 expression levels from the CCLE database. Abbreviations: TNBC, triple-negative breast cancer; CCLE, Cancer Cell Line Encyclopedia

Paper: PMC9996991
